Source: Rummagene, which extracts columns of genes from supplementary tables. Genes are given as human symbols even where the study used another organism, and not in the table's order.

Genes (11): CASP8, CASP2, CASP10, CASP3, CASP6, CASP9, CASP7, CASP1, CASP4, CASP5, CASP14
Column: main.nxml--Name
Caption: leucocytes. They are named according to the class of chemokine that they bind (see **Table C3**)  ChemokinesCXCR1, CXCR2Activated Monocytes, fibroblasts, epithelial and endothelial cells.CXCR2CXCR3-BCXCR3CXCR4 (fusin), CXCR7CXCR5 (CD185)?CCR8CCR2CCR1, CCR5CCR1, CCR2, CCR3CCR3, CCR5CCR3CCR2, CCR3CCR1CCR1, CCR2CCR4CCR7CCR6CCR9CCR10CCR3, CCR10XCR1XCL1CX3CR1

Genes (37): CXCL5, CCL4, CCL19, PPBP, CCL28, CCL23, CCL13, CXCL10, XCL2, CCL8, CCL24, CCL2, CXCL8, CCL3, CCL21, CCL17, CXCL6, CXCL2, CXCL12, CCL11, CCL25, CCL27, CCL7, CCL1, CCL22, CXCL1, XCL1, PF4, CXCL13, CCL5, CCL16, CXCL3, CCL14, CCL15, CCL18, CXCL14, CCL20
Column: main.nxml--Chemokine

Paper: PMC7149705
